Paper: PMC3985196
Source: Rummagene, which extracts columns of genes from supplementary tables. Genes are given as human symbols even where the study used another organism, and not in the table's order.

Column: 317853.f1.pdf-18-gene_symbol
Caption: Expression profiles of lncRNA and mRNA between bone marrow stem cells (BMSCs) and periodontal ligament stem cells (PDLSCs) were investigated with lncRNA microarray assays and bioinformatics analysis. In PDLSCs, 970 lncRNAs that were significantly differentially expressed compared to BMSCs (Supplementary Table 1). Furthermore, 1,578 mRNAs were differentially expressed in the PDLSCs and BMSCs (Supplementary Table 2). For bioinformatics analysis, the results of the GO analysis showed which important functions were involved with the differentially expressed genes, including the top upregulated and downregulated GO functions (upGOs and downGOs) (Supplementary Figures 1 and 2). Then based on the KEGG database, there were identified 67 pathways that showed significant differences due to differential gene expression (Supplementary Figures 3 and 4), which play key roles in the different core epigenetic mechanisms of PDLSCs and BMSCs. To further investigate the global network, differentially expressed genes were identified by a Signal-net analysis (Supplementary Table 3). Finally, coding-noncoding gene coexpression (CNC) networks were used to implicate the interregulation of lncRNAs and mRNAs in the different molecular mechanisms of PDLSCs and BMSCs (Supplementary Figures 5 and 6)  Click here for additional data file
Genes (41): AQP1, BARX1, C1S, C3, CCL2, COLEC12, CST4, CXCL1, EDA2R, EPGN, F2R, F2RL2, FBLN1, FBN2, FOXF1, FOXF2, FST, GABBR2, GRK5, HAPLN1, IGFBP5, MKX, MOXD1, MXRA5, NLGN1, NR4A3, NTF3, OAS1, OAS2, OAS3, PAX9, PLCB4, PTGS1, RASGRF2, RNF150, TFAP2C, TNS1, TOX, TRPA1, XG, XYLT1

Column: 317853.f1.pdf-19-C1R
Genes (42): ACTG2, AMOT, ANO3, CCBE1, CCN4, CD248, CLSTN2, CRYAB, CSGALNACT1, CXCL8, ENPP2, FGF7, GAS1, GRIA3, GSTM1, GSTT1, IFI44, IRAK3, KCNQ5, LEPROT, LHX8, LYN, MSX1, MSX2, MYOCD, PAQR5, PDE5A, PDE7B, PDGFRA, PDLIM1, PRRX2, RFTN2, RSAD2, SAMD9, SGCD, SIX1, SLFN11, TBX2, TMEM119, TNFSF15, USP18, XAF1

Column: 317853.f1.pdf-20-CACNA1C
Genes (42): ADGRA2, AEBP1, AHR, APPL2, CD9, CDH13, CIT, CMKLR1, CPXM2, CTSK, CYFIP2, EYA4, FAM162B, GCNT4, GNG11, H2BC14, HECW2, HOMER2, IFI6, IFITM1, INA, KCNK2, KCTD12, LRRN3, LTBP1, MAN1C1, MFAP5, MMP1, MMP12, MN1, MOCOS, MX1, OLFML1, OSR2, PARP12, PCDH18, PTGER4, SFRP1, SLC7A2, SYNE3, TBC1D8, WWC1

Column: 317853.f1.pdf-21-TOM1L1
Genes (41): ABCA6, ADH1C, AMPH, APCDD1, CARMIL1, CAVIN2, CCL5, CPNE8, CXCL12, DCN, DHCR24, EHF, EPHB6, ESCO2, FJX1, FLT1, FMN2, GALNT14, H4C14, HEPH, IFIH1, IGFBP6, INMT, ITGA8, JCAD, LPCAT4, MAOA, NPR3, NR5A2, OMD, PDGFRB, PDGFRL, PPP4R4, PRKD1, RND3, SCFD2, SCML1, TCF21, TJP2, TNFRSF11B, ZNF804A

Column: 317853.f1.pdf-22-CRISPLD2
Genes (40): ALX1, AR, ARRDC2, BIRC3, CHRNA5, CPS1, CPT1A, DDX60, DENND3, EN1, F10, FAM180A, FLRT2, GREM2, GSTM5, HJURP, HSPA4L, IFI44L, IL6, INSC, MASP1, MMP19, MMP3, MR1, MSC, NPR3, NUAK2, RUMY4, SAMHD1, SHROOM3, SIX2, SLC7A8, SPATA13, STXBP5, SVEP1, TMEM62, TMEM97, TNFAIP6, TRIM14, TRPC4

Column: 317853.f1.pdf-23-HSD3B7
Genes (42): ABI3BP, APLP2, APOBEC3B, CA5B, CEMIP, CEP152, CNKSR3, CTNND2, EDARADD, EPSTI1, FRAS1, HERC6, IFI27, IFITM3, ITGA2, KIF15, LRIG1, MC4R, MFGE8, NEIL3, NES, NKX6-1, PDZRN3, PELI2, PIEZO2, PLXNA2, PRXL2C, PTX3, RDH10, RFK, RUNX1T1, S100A4, SHISAL1, SLC12A6, SPRY2, SYNE3, TCEA3, TGFBR3, TMEM47, WEE1, ZEB2, ZFP36L2

Column: 317853.f1.pdf-24-TFPI2
Genes (41): ADRA1B, ANO4, ASB5, BMP4, BORA, CDC20, CDC25B, CDKN3, CENPU, CKAP2, CRABP2, CYTH3, DPYSL3, ECM1, EYA2, FAM107B, FOXQ1, FZD7, GLUL, HASPIN, HYCC1, IGFBP3, IQGAP3, MAMLD1, MCM10, MRGPRF, NRG1, OLFML3, PANX1, PDCD1LG2, PRELP, RUMY2, SAMD9L, SATB2, SAV1, SEMA3A, SGO1, SLC44A1, SOD2, THY1, UBA7

Column: 317853.f1.pdf-25-CKAP2L
Genes (38): ABLIM3, ACTA2, BDKRB2, BPGM, CACNA1A, CDCA8, CFAP299, CUBN, CYP1B1, DAB2, DMC1, FAM111B, FBLN5, FGF5, GALNT6, H2AC21, KIF20B, LDAF1, NAAA, NAP1L3, NDST2, NFKBIZ, NHSL2, NXN, OASL, OSR1, PARP14, PLK4, PLPP3, PRSS12, PTK2, SACK1D, SCN9A, SKA3, TEC, UBE2T, VAMP5, WWC3

Column: 317853.f1.pdf-26-DLX1
Genes (41): AFAP1L1, ARHGAP11A, ASPM, BTG1, CASP10, CCNDBP1, CDCA7, DCLK2, DKK2, DUSP1, DUSP10, E2F8, ETS2, FABP3, FAS, FBLN2, FBXO5, FHL1, FILIP1L, FIP1L1, FOXP1, GAS2L3, GLYATL2, GUCY1A2, H1-0, KIF2C, KNL1, KRTAP1-5, MAPKAPK3, MBOAT1, MEIS3, MX2, NRG1, NUSAP1, OSBPL3, PAMR1, PLSCR4, RNF144B, SVIP, TTK, WNT2B

Column: 317853.f1.pdf-27-IFIT3
Genes (41): ADAMTSL4, CDKL1, CENPF, CST2, DEPDC1B, DRAM1, ESPL1, FOXC2, FOXL1, H2AC11, IGF1R, JAG1, KIF14, KIF18B, KRTAP1-5, LY6E, NCAPG, NDC80, NFKBIA, NOTCH3, NUF2, POLA1, POPDC1, PRIM1, PRKCE, PUDP, RAB3B, RILPL2, RNASET2, RNF115, SALL1, SASS6, SERINC2, SLIT3, STS, THSD4, TMEM109, TMEM140, TNFAIP3, TRIM22, ZNF438

Column: 317853.f1.pdf-28-SHCBP1
Genes (40): ABCC1, ARHGAP11B, ATP2B4, CACNA1C, CAMK2G, CCDC85B, CDC14B, CDK1, CEP55, CLTB, COL10A1, CYP4V2, ETHE1, FBXL7, GPR39, GPR65, GUCY1B1, H2BC3, H3C13, IL1R1, KLF4, LIN7A, MASTL, NCAPD2, NCAPD3, NEDD9, PARP9, PBK, PKDCC, PRC1, PRRX1, PTGFR, RFC3, RNF114, SLC6A6, SNX18, TOP2A, TXNRD1, ZC3H12A, ZNF138

Column: 317853.f1.pdf-29-HIST1H2BC
Genes (38): ADAMTS15, ADRB2, BARD1, CALHM2, CAT, CCNB2, CDCA2, CENPN, CPAP, CRLF2, DEPDC1, DTL, EZH2, H1-5, HABP4, HACD1, HEXB, HS6ST1, KIF11, KNTC1, LOXL3, MAD2L1, MTFR2, NEK2, NOVA1, PEAR1, PGBD3, PLEKHA5, PMP22, RAD51AP1, RARG, RGS17, SERPINF1, SH3RF3, SLIT2, STXBP6, TYMS, ZDHHC14

Column: 317853.f1.pdf-30-KCNS3
Genes (39): ABCB10, ANLN, B2M, BRCA1, BUB1, CCNE2, CDKN2C, CLSPN, COL14A1, DEK, DUSP5, EME1, HSD17B11, IFIT2, KIF18A, KRTAP1-3, MT1M, MTHFD1, NAV3, NOG, PHF11, PIMREG, PIP, POLQ, PRDM1, PRIM2, PSME1, PTGES, PTN, RALGPS2, RRM2, RUMY1, S100A10, SEC14L2, SETDB2, SLK, STIL, TMPO, ZNF474

Column: 317853.f1.pdf-31-ADAM10
Genes (39): AIM2, BDKRB1, BMAL2, CDADC1, CHCHD10, CMPK2, FANCE, GPC3, GPX1, H2BC18, H3C7, HAUS4, IFI35, IGFBP7, KIF20A, KIF23, LGMN, LMNB1, LRRCC1, MAP3K5, MAP7D3, MCM3, MID1, MINDY2, MKI67, PARPBP, PRDM16, PRKX, RBL1, RFLNB, SGO2, SMC1A, STK32B, TDRD7, TM6SF1, TRIP13, TXLNG, WFDC1, ZBTB10

Column: 317853.f1.pdf-32-ZNF823
Genes (37): AASS, ARRB1, ATAD2, CCDC18, CCNA2, CCP110, CDC6, CDK2, CHPT1, CPED1, CRLF2, CXCL6, DOCK10, FANCI, GPSM2, H3C7, LAMA2, LARGE1, LRRC8C, LUM, NCAM2, NCAPG2, NCAPH, NEMP1, OXTR, PSMB9, RACGAP1, SMC4, SNAPC5, SNX29, SUCLG1, TAS2R42, TPMT, TRIM24, UCP2, WSCD1, ZDHHC2

Column: 317853.f1.pdf-33-KIRREL3
Genes (40): AHNAK, APOL6, ARHGAP10, BAG2, BTN3A1, CCNB1, CEP97, CREBRF, DBF4, DHX58, ECT2, EREG, FOXN2, HEATR5A, KCNA1, LCE2D, METTL4, MTBP, NT5E, ORC1, PCID2, PLSCR1, POLE2, PTPRG, PTTG1, RNF157, S1PR2, SERTAD4, SFMBT1, SKA1, SLC15A3, SLC7A11, SPTBN1, STAMBPL1, SYT11, TK1, TLNRD1, TRIM5, VCAN, ZFP36

Column: 317853.f1.pdf-34-ERVK-7
Genes (39): ANKRD29, ATXN7L1, BTN3A2, CAMK4, CCDC25, CDC25A, EIF1AX, ELF1, GNPNAT1, H3C13, H3C7, H4C2, HLTF, KIF4B, KRTAP1-3, LIN54, LRRK2, MRPS31, MTX3, NCEH1, NEK10, NLRP10, PARP1, POLR1B, PPP4R1, RFTN1, S100A3, SENP7, SGPP1, SH3D19, SLC25A19, SPAG5, TFAM, TNNI3K, TYW2, VIT, WDR76, ZNF429, ZRANB3

Column: 317853.f1.pdf-35-ACN9
Genes (40): ADAT2, ASF1B, AURKA, CENPE, CENPI, CENPL, CMSS1, DPT, EEIG2, ERI2, FMN1, GEMIN5, H2BC17, HMMR, KLF13, KMT2E, LCORL, MAGEH1, MELK, MMS22L, NAA16, NECTIN3, NUMB, PAWR, PCNA, PINX1, PRIMPOL, RASSF3, RECK, S1PR1, SLC4A8, SRFBP1, SRGAP2B, TAF5, TIMM9, TYW3, VAMP4, XRRA1, ZC3H12C, ZGRF1

Column: 317853.f1.pdf-36-EXOC2
Genes (36): ARHGAP21, AZIN1, BLMH, C5, CAMKMT, CDC25C, CPNE4, CWF19L1, DLGAP5, ERI1, FANCD2, GEN1, GINS4, GK, IRAK4, KDM4D, KIAA0586, KRTAP1-1, LIAS, MCCC2, MCM8, MFHAS1, MIER2, MSH2, NEXN, NUDCD1, POLD3, PSIP1, RAB23, RBFA, SLC35E4, SPC25, ST6GALNAC5, TADA2A, TAS2R4, ZWILCH

Column: 317853.f1.pdf-37-KDM6A
Genes (38): ARL6, BATF3, BMP2K, CCDC110, CHI3L1, DPY19L1, E2F5, EML4, EMP1, EVA1C, GPD2, HAT1, ID2, IRAG1, JHY, KCTD9, KLHL12, LRRC40, LSAMP, MMP8, MRRF, NGDN, PIK3R4, PITHD1, PLEKHG5, PXMP4, RAP2B, RBMS1, SERPINA1, SLC9A6, STK4, STRADB, SYT1, TMED5, TUT7, USP53, ZCCHC8, ZNF284

Column: 317853.f1.pdf-38-DGAT2
Genes (33): ABHD2, ACOT4, ALOX15B, ANXA2R, ARFGEF3, ARL9, ARSI, CBLN3, CLMB, CYYR1, DAPK2, EEF1AKMT3, EPHA3, GDPD1, H3C7, HOXB6, INTU, ITPKC, KCND1, MARCKSL1, NBEAL1, NME5, OLFML2A, OR51G2, PLPP2, PRPH2, RAB20, SDK1, SFMBT2, SHOX, SIRPA, TEX9, ZNF835

Column: 317853.f1.pdf-39-FAM117B
Genes (34): ACP7, ANOS1, AP1S3, ARHGAP20, B3GALT1, BAALC, BBOF1, BEX1, C1QL3, CAPG, CHAC1, CLEC2B, CRYBG3, FLI1, HILPDA, HTR7, KCTD16, LIMS3, LRP4, LRRC3, MATN3, NNAT, PHLDA1, POFUT2, PTPN1, REPS2, RGS2, SLC25A4, SP140, TNFRSF1B, TXNDC17, UAP1, UNC5C, ZNF280B

Column: 317853.f1.pdf-40-ZNF528
Genes (35): ANGPT1, BACE2, CENPV, CLCN5, CLSTN3, DIPK2A, DOP1B, EDEM1, F2RL1, FABP5, FERMT1, FRYL, HSPA13, IDH2, IL1RAP, ITSN1, LACTB, MAPK13, METTL9, MT-CO3, NDFIP2, NEGR1, P4HA1, PALLD, PDK1, PHTF1, RCAN1, RORA, S1PR3, SCARA3, SLC7A14, SPX, SUSD5, TSC22D2, XYLT2

Column: 317853.f1.pdf-41-SMAD9
Genes (41): ACSF2, ADAMTS3, ADAMTS6, ARHGEF5, ATP9A, C1QTNF3, C2CD2, CCDC102B, CD82, CDON, CFAP418, CHML, EPHX4, FAT1, FLNB, FRMD4A, GET1, HERC4, HIVEP2, HMCN1, IGSF6, IRX5, KIAA1549L, MAP4K4, MMP14, MSI2, PALMD, PHGDH, PSD3, RRAGD, SHTN1, SNRNP25, SPDL1, TLR6, TMEM108, TMEM65, TRIM61, TRPS1, UGCG, ULK2, WNK3

Column: 317853.f1.pdf-42-HNMT
Genes (39): ALDH2, ANKH, ATP10D, C1D, CASP3, CCT8, CD24, CDC42EP3, CFAP300, CITED2, CYP20A1, DAW1, FAM162A, GOLM1, GTF2F2, HCAR1, HOXB4, HOXD4, KIF26B, LIMS3, LRFN5, MAP6, NT5DC2, NUAK1, OGFRL1, PCMTD1, PFKFB4, PIAS2, PTPRJ, RBP4, RUNX2, SCAF11, SHISA2, SLC41A2, SLC9A7, SNAP25, USP25, VEPH1, ZNF793

Column: 317853.f1.pdf-43-EFCAB4B
Genes (42): ADAMTSL1, AKAP9, ANKRD1, ARHGAP24, ARMC9, BNC2, CBS, CELF2, DTNA, EFCAB13, ENG, EPB41L3, FAM151B, FAM3C, FUT4, FZD4, GABPA, GAS6, GRB10, GYPC, HLA-DOA, HLCS, IFNAR1, ITGA4, KLF12, MBOAT2, MIPEP, NNMT, PEX5L, PROS1, PSMG1, PTPRU, PWP2, SEC61G, SECTM1, SELENOP, SLC39A8, SPTLC3, SUCO, VWA5A, ZNF391, ZNF470

Column: 317853.f1.pdf-44-DPYSL4
Genes (39): ABCA13, ACTBL2, ADAMTSL1, ADARB1, ADGRA3, CCN6, COL11A1, DTWD2, EBF1, ELL2, ENC1, FRMD3, GALNT1, GALNT15, GPRC5A, H2BC26, IER3, LAMC2, LCTL, LTN1, MELTF, MMP13, MPZL3, PDGFA, PRMT2, PSAT1, RHOD, RNF144A, SAT1, SLC26A2, SNRK, ST8SIA4, STAT4, STRIP2, SYT14, TCEAL7, TGFBR1, TGM2, TM4SF18

Column: 317853.f1.pdf-45-MPHOSPH6
Genes (39): ANGPTL4, ANK3, ARHGEF28, ARHGEF3, ARHGEF6, ASS1, CABLES1, CADM2, CAMK2N1, CCL20, CHST1, CRIP2, CRIPT, CTAGE15, CXCL5, CYP7B1, DCBLD2, GPC6, LY96, MAP9, MEIS1, NFE2L3, NTSR1, OSBPL1A, PDE4B, PPFIBP1, PRKAA2, PRKCH, RAB6B, RBPJ, RHOBTB1, ROBO2, RORB, SEMA3C, SLC38A1, SPRY3, STK26, TMEM144, ZNF521

Column: 317853.f1.pdf-46-CBLB
Genes (41): ACP3, ADAM12, AK5, ANK2, CALB2, CCDC80, CDA, CDH2, CUL4B, DYNLT5, ENPP5, EYA1, FZD3, GABRE, GAREM1, GJA1, GJD4, GRAMD1C, H4C14, H6PD, IFNA1, INSIG2, LAMB1, LGR4, LMCD1, LRRC32, NEO1, PCBP3, PTPN3, PYGL, QPRT, RIN2, SEC22B, SOX9, SPATS2, SPECC1, STC1, STIM2, TMEM35A, UBE2E3, VDR

Column: 317853.f1.pdf-47-HOXA10
Genes (41): AGTR1, ARRDC4, ARSG, ATP5PO, BGN, CDKL2, CERS6, DAAM2, ELFN2, ERRFI1, FMNL2, GDF6, GPC4, GSAP, HLA-DMB, HOXA11, IGF2BP1, ITGB8, ITPR2, KCNJ2, LTBP2, MGST2, MPP4, NRIP1, P3H2, PCSK1, PDK3, PMAIP1, PREX1, RAPH1, REP15, RNF125, SKIL, SMO, SMYD3, SSPN, SULF1, TIPARP, TMEM98, TNFRSF10A, ZNF608

Column: 317853.f1.pdf-48-ABCA8
Genes (42): APCDD1L, ATP2B1, B3GALNT1, BMPR1B, CIITA, CLMN, EFEMP1, ENDOD1, FLRT3, FOXC1, GALNT5, H4C14, HAS2, HLA-DPB1, HOXA2, HOXA3, HOXC6, INSIG1, KDR, KRT18, LAMA3, MILR1, MYLK, NDNF, PGM2, PLEKHA2, PNPLA3, PRICKLE1, RNF182, SERPING1, SLC16A4, SLC43A3, STC2, TBC1D19, TBX18, THBS2, TNFRSF10D, TTC3, VAMP8, WNK4, WNT5A, ZFHX4

Column: 317853.f1.pdf-49-MIOS
Genes (42): AGMO, ANGPT2, ARHGEF35, B4GALT6, CA9, CHST11, DLG1, DOK5, FAP, GATA6, GDF5, HOXA1, HOXA4, HOXC11, HSPB6, IKZF2, KLHL3, LXN, MACIR, MCTP2, MYO1E, NCKAP5, NOX4, NPTX1, NRN1, PCDH10, PITX1, PLOD2, PRUNE2, PTPRE, RAC2, RNF128, RPS6KA6, SLC14A1, SOX11, TGFBI, TNIK, UCHL1, VLDLR, WASF3, ZNF385D, ZSWIM5

Column: 317853.f1.pdf-50-Q96M56_HUMAN
Genes (38): ADAM19, ALDH1A3, ARHGAP42, BAIAP2L1, CCDC8, CDKN2B, CPE, CPM, CTHRC1, CYGB, DHRS3, DRP2, DSG2, EDNRA, ERAP2, FGD4, GDF15, GHR, HLA-DMA, HLA-DPA1, HOXB2, MECOM, MET, MOK, NR2F2, OCIAD2, PDE10A, PDLIM3, PLAT, PRUNE2, RANBP3L, SLC1A1, SLC1A3, SLC37A2, SLC7A5, ST3GAL6, TBC1D4, TNFRSF19

Column: 317853.f1.pdf-51-IL31RA
Genes (40): ADAMTS1, ARHGDIB, CLGN, CRISPLD1, EIF1AY, ENPP1, FIBIN, FNBP1L, FOXP2, HLA-DQB1, HOXD8, HSD17B2, IRX3, ITPR1, KDM5D, KLHL5, KRT19, LAMA4, LIFR, LRRC17, MLPH, NDN, NEDD4L, PKIA, PLA2R1, PLEKHH2, PLPP4, PLXNA4, PTGFRN, RGS4, SEMA7A, SFRP2, SIK1, SPOCK1, TET1, TGFB2, TIAM1, TMEM154, TRPV2, TSPAN13

Column: 317853.f1.pdf-52-HOXA9
Genes (39): ADAMTS12, ADAMTS5, ADGRL4, AFF3, CDCP1, CNTNAP3, CORO2B, DCC, EMB, ENTPD3, GALNT3, GASK1B, GFPT2, GRIA1, HLA-DRB5, HOXC8, HOXC9, INPP4B, ITGB3, KCTD4, KLHL4, MMP16, MRPS6, NALF1, NETO2, NLGN4Y, PCDH7, PLXDC2, PTPN22, SERPINB7, SKAP2, SLC6A15, SMOC1, SULT1B1, TMEFF2, TRHDE, UTY, VCAM1, ZFY

Column: 317853.f1.pdf-53-DPP4
Genes (35): ARHGAP29, BHLHE41, CCDC68, CCL28, CCND2, CD74, CNTNAP3B, CPA4, DDX3Y, DUSP4, EFNB2, HHIP, HLA-DRA, HOXA5, HOXA6, HOXA7, HOXC10, ITGA11, KCNJ15, MAB21L2, MCTP1, MEOX2, MEST, NRK, PAPPA, RAB27B, RPS4Y1, SCUBE3, SLC16A6, SPP1, STMN2, TBX15, TLR4, TMEM156, USP9Y

Column: 317853.f1.pdf-54-PLCB4
Genes (54): ADRB2, ARRB1, CACNA1C, CAMK2G, CASP3, CCND2, CD74, CDC25B, CDK1, CDK2, CDKN2B, DCC, DUSP4, ESPL1, F2R, FLNB, FLT1, FZD3, FZD4, FZD7, GRIA1, HLA-DMA, HLA-DMB, HLA-DRA, HLA-DRB5, IGF1R, ITGA11, ITGA2, ITGA4, ITGA8, ITGB3, ITGB8, ITPR1, ITPR2, KDR, LTBP1, LYN, MAPK13, MET, NEDD4L, NOTCH3, PDGFRA, PDGFRB, PLXNA2, PREX1, PTTG1, RAC2, RASGRF2, RBL1, SPP1, STAT4, TGFB2, TIAM1, VCAM1

Column: 317853.f1.pdf-55-LAMA4
Genes (57): ABLIM3, ARHGEF6, CACNA1A, CASP10, CBLB, CCNA2, CDC25A, CDC25C, CDC6, CDKN2C, COL11A1, CRLF2, DUSP1, DUSP10, DUSP5, E2F5, FGF5, GDF5, GDF6, GHR, GJA1, HLA-DOA, HLA-DPA1, HLA-DPB1, HLA-DQB1, IFNA1, IFNAR1, IL1R1, IL1RAP, IRAG1, IRAK4, JAG1, LAMA2, LAMA3, LAMB1, LAMC2, LGMN, LIFR, MAPKAPK3, MYLK, NOG, NUMB, PCNA, PDGFA, PIAS2, PRKX, PSME1, RBPJ, RHOD, SFRP2, SMC1A, STK4, TGFBR1, THBS2, WASF3, WNT2B, WNT5A

Column: 317853.f1.pdf-56-PTK2
Genes (15): BIRC3, BMP4, CDC20, CXCL1, CXCL8, CYFIP2, DCN, FGF7, GNG11, GRIA3, GRK5, IQGAP3, IRAK3, SFRP1, WEE1

Column: BMRI2014-317853.pdf-8-Gene_symbol
Genes (20): BDKRB1, BMPR1B, CCNE2, CDK1, CDK2, CXCL12, F10, FGF5, GSTM5, H2BC17, LIFR, MAD2L1, MCM3, PARP1, POLE2, PRIM1, PRPH2, RBL1, TGFBR1, TTK

Column: BMRI2014-317853.pdf-10-Gene_symbol
Genes (14): BDKRB1, CAMK4, CCNA2, CDC20, CXCL12, ENPP1, ITGA2, PDGFA, POLA1, PRKCE, PTK2, SEMA3C, SLK, WASF3
